Source: Rummagene, which extracts columns of genes from supplementary tables. Genes are given as human symbols even where the study used another organism, and not in the table's order.

Genes (221): TCEA2, PSMA7, SGSM2, GNPTG, MROH1, SLC2A10, OS9, CCDC74A, ZNF428, RPL41, HYI, ZMYND10, TYMP, ULK3, ZNF219, MORN2, NHP2, OXA1L, TOR1AIP2, ANKHD1, GSTK1, SLC36A4, YIF1A, BRD9, SLC25A1, STIM1, ZDHHC16, SF3A2, THOC1, MCM3AP, SYVN1, HSPBP1, SERBP1, CYB561, BCAM, DLST, ZNF771, KDM1A, CIRBP, KANSL3, ERGIC3, MYO15B, RPL27A, DZIP3, HAX1, PPM1M, DVL2, NOXA1, ACAP3, CAPN8, ACAA2, EIF3B, DLG1, ABCA2, RNF2, PILRB, MED13L, TMEM218, FBXW5, ZNF91, GPX1, CC2D1A, MRPS9, RPS15A, ORAI2, TMEM214, CXXC1, TMEM63A, RNPEPL1, TRAPPC14, GMPR2, TAF2, ATP5F1B, APOL2, EXOSC10, ZMIZ2, CASD1, MMS19, NOL9, METTL3, NUP98, CCDC66, GUK1, GCC2, HMCES, BRPF3, NET1, HLTF, UBXN2A, ATP5MC2, ENO1, PLEKHM1, METTL5, NDRG3, PEF1, TPR, TRIM37, STEAP3, INTS9, SUN1, TMEM14C, RPL4, MAP3K7, KIFC2, VEZT, IQGAP3, EI24, SMURF2, SLC3A2, SHKBP1, AKAP8L, HECTD2, SGSH, ZBED5, BCL2L1, DNAJC19, PRKCSH, GSAP, PNKP, DPH5, NAGK, CCDC32, EIF4A2, HIP1, DRC4, ICA1, TRABD, TTI1, TLCD5, C1D, SLC26A6, NFE2L2, FDPS, SRSF1, PFDN5, RIDA, EDEM2, TRIM38, NPEPL1, RBM18, NAP1L4, OAS1, VEGFB, PTGR1, SAP30BP, SHROOM1, COQ4, SLC67A2, TTC3, ZFYVE19, PRRC2A, VPS51, ARIH1, PPP6R3, RNF31, APBB3, INF2, CCT2, ARRDC1, WRAP73, HIGD1A, RWDD4, ABHD12, BNIP3, DYNLL1, PML, FANK1, IDUA, SLC33A1, ENOSF1, MTERF2, MRPS18C, CCT6A, DGCR2, SLC25A39, IFI30, FAM234A, CBY1, WASHC5, RETREG2, PDS5A, PPP2R5A, CIAO1, APPL2, COG1, WDR90, ANKRD11, PCM1, CLK2, NSMCE4A, SETD4, CNTRL, PAWR, PRPF38A, ECT2, GPR108, CFB, FBXW4, IL17RC, SSRP1, MRPS30, METTL26, AMFR, MICAL1, ARFGAP2, TNIP1, CLPTM1L, SRP19, TESK1, CDK20, UXS1, NRSN2, HINT2, CCDC74B, PSME2, SAFB2, DTX3, PDXDC1, COASY, FASTKD1, MED6
Column: elife-80683-supp2.xlsx-Alternative_splice_events_Hs-Splicetag_a3p_alternative_3-prime_a5p_alternative_5-prime_es_exon_skip
Caption: KPC vs. KPC-Sf3b1K700E/+ tumor cells we predominantly identified alternative 3’ splice events (Figure 4A, **Supplementary file 2**)  Splicing analysis of indicated alternative splice events in sorted KPC and KPC-Sf3b1K700E tumor cells, displaying Ensembl ID, gene name, event positions, percent spliced in (delta psi), standard deviation, p-value and FDR

Genes (220): DLG1, GPX1, INTS9, FBXW5, SLC3A2, ZBED5, HMCES, HYI, ZMYND10, EDEM2, ENOSF1, NHP2, ABCA2, OXA1L, EIF4A2, NFE2L2, ZMIZ2, CC2D1A, PML, MROH1, OS9, DRC4, BRD9, INF2, UXS1, SAFB2, MYO15B, RNPEPL1, SLC67A2, HSPBP1, MCM3AP, PEF1, ARRDC1, SYVN1, APPL2, AMFR, TTI1, NAP1L4, ICA1, TNIP1, SLC2A10, RPL4, ZNF428, MRPS30, SLC25A1, SERBP1, WRAP73, SMURF2, IDUA, ZNF219, CIAO1, VPS51, ANKRD11, DLST, ERGIC3, ZDHHC16, DYNLL1, GSAP, OAS1, EIF3B, SLC25A39, RNF2, COG1, PRKCSH, FBXW4, EI24, MAP3K7, DZIP3, TMEM214, TRIM38, SRP19, RETREG2, NDRG3, FASTKD1, IL17RC, PAWR, CLPTM1L, UBXN2A, MED6, METTL26, KIFC2, APOL2, RNF31, EXOSC10, BCL2L1, CIRBP, STEAP3, ULK3, DGCR2, THOC1, TESK1, PCM1, COQ4, WDR90, ARIH1, GCC2, TMEM63A, IQGAP3, TPR, COASY, MED13L, MRPS18C, ATP5F1B, MICAL1, WASHC5, NUP98, PTGR1, RIDA, HIP1, ACAA2, CDK20, PPM1M, TRAPPC14, RBM18, APBB3, RPS15A, BNIP3, ENO1, GPR108, SF3A2, C1D, YIF1A, SUN1, PLEKHM1, NAGK, FDPS, NOXA1, DPH5, NET1, RWDD4, TOR1AIP2, HLTF, PDXDC1, TAF2, TLCD5, BCAM, GUK1, PRPF38A, SHROOM1, ABHD12, TYMP, AKAP8L, ANKHD1, FANK1, CAPN8, TMEM14C, SLC36A4, DNAJC19, PFDN5, CCDC66, CCDC74B, PPP2R5A, CCT6A, ZFYVE19, NRSN2, METTL5, SGSH, PSMA7, GNPTG, KDM1A, SAP30BP, METTL3, PNKP, MTERF2, GMPR2, VEZT, SLC26A6, GSTK1, SHKBP1, SGSM2, ARFGAP2, PRRC2A, SSRP1, HECTD2, TTC3, NSMCE4A, ACAP3, PSME2, CXXC1, VEGFB, TCEA2, CASD1, CNTRL, SLC33A1, PDS5A, CCDC32, BRPF3, DVL2, ZNF771, IFI30, DTX3, MRPS9, ZNF91, HINT2, ORAI2, STIM1, PPP6R3, PILRB, CCT2, CLK2, RPL27A, ECT2, TRABD, CFB, CYB561, TRIM37, CBY1, HIGD1A, FAM234A, HAX1, MMS19, KANSL3, NOL9, ATP5MC2, SETD4, SRSF1, MORN2, CCDC74A, TMEM218, RPL41
Column: elife-80683-supp2.xlsx-Alternative_splice_events_Hs-Unnamed_1

Paper: PMC10629822
